Paper: PMC7522713
Source: Rummagene, which extracts columns of genes from supplementary tables. Genes are given as human symbols even where the study used another organism, and not in the table's order.

Column: 41598_2020_Article_72537.nxml--Cytokine_pg_ml
Genes (5): IRF6 IL2 OCA2 IL4 IL6
